Paper: PMC12651739
Gene lists read by software from the paper's tables and supplementary files (Rummagene). Names were converted to human gene symbols, whatever the organism studied; row order is not kept.

Column: cancers-17-03605.nxml-Table_1-Target
Genes (5): MLH1, MSH2, MSH6, PMS2, TP53
